Gene lists read by software from the paper's tables and supplementary files (Rummagene). Names were converted to human gene symbols, whatever the organism studied; row order is not kept.

Genes (187): PPA1, RMDN2, PXDC1, TMEM239, TMEM14C, BET1, C20orf141, RPN1, TM4SF1, TECPR1, DPEP2, MFSD8, KPNA4, SPZ1, DLGAP2, TASOR, OR51B4, COLEC11, C1QTNF6, EML2, EIF3C, KCNF1, UBN2, CSN1S1, AKR1B15, OMP, TBC1D14, PRSS3, PIN4, SPATA31F1, SUCLG2, TRIM5, VAMP1, EDEM2, CCNT1, BTBD1, GPR160, CCDC13, CEP192, RPGRIP1L, CCS, HRG, OR8S1, PIANP, MICU3, CD3D, SLC27A2, BLTP3A, DEFB108B, BCKDK, FIGNL1, DLX5, ARHGAP19, GLS2, GFRA4, GTF2A1L, SPMIP11, KHDC1, ARHGEF7, EIF2B2, CCDC87, MYO15B, FTO, NUDT3, IQCF2, SPATA2, CCT8, ABHD18, LOXL1, APOL1, ASPA, ZBP1, SLC25A18, DYDC2, ARHGEF35, H1-7, EXO1, HMBOX1, THSD1, RNASE10, PTH, UBP1, NCOA7, TYW2, UBAP2, RHAG, RBM5, CLN6, TBC1D5, RAD54L, ZNF100, REM1, KRT82, GBP5, MAP3K7CL, LHFPL4, GPR35, WNT16, SLC22A1, DNAH11, DEFB124, MON2, BLOC1S2, ALKAL1, RCBTB1, ESCO1, TLR1, SLC25A12, MACROD1, CXCL11, ACSL5, ZC3H3, CABYR, RTP4, ABL2, RMI2, ELMO1, SLCO6A1, DYDC1, MRAP2, SLC17A5, ANGEL1, ZNF302, MORC1, TMEM202, TMED5, NOBOX, BRCA1, TRMT10C, SEMA4D, PRIM2, CLEC12A, OR6C70, TMEM45B, FAM86B2, GPD1L, LRRC74A, PLSCR2, CENPU, SCGB2A2, SLC2A14, CGREF1, GPHRB, HLA-DRB1, GBP2, PPP2R5A, CCDC18, CENATAC, GSDMD, URI1, ALPL, SLC16A2, SRFBP1, CYP4F2, TUBB8, VIT, INTS9, RFC4, AIM2, ADH1C, IRGM, SPATA22, RWDD2B, KCNN2, TRIM22, TFAP2B, TFPI, PEX5, ZNF486, VCAM1, CWF19L1, SMN1, NDUFB6, DYNC2I1, VKORC1, MRPL3, TTC5, MS4A1, STAM, FAM177A1, SRPRB, DDX23, ERMP1, UBALD2, PRSS41, PLA2G2A, ZNF329
Column: media-7.xlsx-Sheet1-GeneID
Caption: with increased TE accessibility correlating to increased gene expression in ECs compared to HCs (**Table S7**)

Genes (1814): RBM11, ATP5ME, SIRT6, CHRNB1, GMEB2, AARSD1, PCNP, PGAP2, EIF4A3, CETP, SH3YL1, GNL1, IFT46, MICAL1, MLC1, IGHMBP2, APBB3, POU6F1, BCAS2, DAPK3, FBRSL1, ZNF48, PLIN3, ZNF561, CLASRP, SPATA2, CTNS, PSMA6, SLC22A23, FSCN1, PPM1D, CPNE2, SREBF2, DDX23, ZNF329, CDCA5, ASPSCR1, PI4K2A, ZNF426, ARHGAP5, NR1I3, CXCR5, ZNF891, APBA3, IFFO2, JADE2, LYSMD4, AKIP1, NXF1, TUBA1A, DHX16, ZNF484, SLC25A23, CLTB, NBPF9, P3H4, DNAJA1, PFDN2, THBS3, USE1, ACE, RPAIN, ATF6B, PLEKHG4, SLC25A30, CCL22, DCTPP1, SREBF1, SMPD4, C5AR1, NPIPB6, ICAM2, GCH1, SGSM3, SLC39A1, PAOX, JOSD1, TOM1, AXIN2, LDLR, DARS2, RFC4, MMP28, WDR81, KLHL15, PLXDC1, CD70, TLE2, ZNF490, HAVCR2, MAP4K2, FOXJ2, NUDT22, SERPINE1, NPIPB3, ZCCHC10, FBP1, CSRNP1, RHPN1, OCIAD2, DSN1, MCAM, CTDP1, MFSD12, HOMER3, DBNDD1, ZNF500, GPN3, TNFRSF10D, MASP2, QRICH1, ZNF701, SBF1, CYB5D2, PSMC4, SLC60A2, RAE1, ZNF44, FASTKD5, TATDN3, GTF2F1, BLVRB, ZNF287, PPIH, MAD2L1BP, CBY1, FUT2, MTMR4, CEP72, ESPN, PTPA, EIF4EBP1, SNRPD1, DAXX, UBE2S, SCAMP4, LYSMD3, CYB5R3, HTR6, PKN1, NACC1, TRMT1, BAD, SYAP1, ADCK5, UBE2I, RBM4, STK36, CUL9, HSPBP1, SIRT3, NFKB2, TMEM8B, PLD2, TEFM, TBC1D13, PPARD, BNIP1, NDST2, TNFAIP3, CLCN6, PTTG1IP, DEGS2, IMPACT, RILPL2, RANBP2, ZNF398, PLEKHA7, F2RL1, CTSL, RENBP, NLGN3, SYMPK, GNA12, CKAP2, PRKCZ, ZNF837, AFG3L2, PEBP1, NAIF1, NDUFS3, ZC3H12D, EIF4H, SERPING1, EREG, BCL7B, CCDC137, SNN, ZFAND2B, COPS3, LMNB1, ARL2, C5AR2, VAMP8, NEU1, SLC44A2, PSD, ZNF320, EIF3I, HAUS1, ISG20, TIMM17A, RAB15, DELE1, ZNF776, KLHL21, SH2B1, TOB2, BUD23, NCLN, SCYL1, GTPBP1, EGFL8, CCS, CSNK1G2, FITM2, DBN1, DSCC1, SLC43A2, IKBKE, ICOS, KLHL18, ZC3H7B, COQ8A, MCAT, BRAT1, WHR1, BLTP2, ACOT8, CCNYL1, ZNF528, DYNLT3, NCAPH2, ACBD4, TOMM6, SLC7A5, LTK, COL6A1, ADNP2, CNNM4, UPF1, CIMIP2A, RFXANK, ATP5MC2, RAB20, CORO7-PAM16, UHRF1, NR1H2, FOXM1, DAG1, ATG4B, TECPR1, NOCT, TMIGD2, MRPL49, MEX3D, NOA1, LIPT2, LAT2, SNRNP70, FAHD1, FOXP3, MYL11, PLK3, INTS3, RFT1, NOB1, DDA1, DHX34, NBL1, CCDC157, NDUFS7, ASMTL, NEDD8, PNPLA6, PRKD2, TPD52L2, DHFR, CBX1, HAPLN3, DLL1, SEPHS1, ALKBH4, AFF4, SLC9A1, TSLIG3C, UQCRH, IL27RA, GRAPL, PIP5K1C, DNAJC25-GNG10, SUGP2, ZNF791, DHRS12, SNIP1, TFAM, CDC45, TXNL4A, SLC26A11, SNU13, PPAN-P2RY11, STYXL1, PRUNE1, USP18, RELB, CLSPN, KCTD13, SCAP, SART1, RGPD8, MYL5, EAPP, UBXN11, SRGAP2C, ZNF669, LIMK1, TTC9C, ZNF517, EEF2, PSMD9, BIRC2, HNRNPA1L2, YIPF6, ZDHHC5, INPP5A, MRPL21, VASP, MIER2, BET1L, MDP1, RLIM, ENG, LGALS3BP, AP5Z1, ARRB1, TSSK3, PIAS4, CDC42BPG, MATR3, BAG6, RPE, PGLS, CEP170B, LIAS, SETD1B, WDR90, NUSAP1, DNAJC2, CENATAC, TYK2, COL18A1, TMEM187, CDK5RAP3, TRMU, SLC5A3, BAG3, CDC6, GARIN1A, PI4KB, NRIP1, SLC35H1, TBC1D17, ZDHHC4, PRPF8, GNA11, GAL3ST4, ANKRD55, TCEA2, DENND1C, MAPK13, RABGEF1, ZNF461, MAPKBP1, NMT1, LSM1, ZSWIM4, ADGRE2, TEP1, VPS29, ITGAD, GATC, FKBP14, THOC5, SNX11, SLC25A33, PLIN4, LAS1L, MCRIP1, SBDS, ITGAE, TSFM, TIMELESS, GLOD4, TULP2, ZNF557, ZNF672, AXIN1, PANK2, RBM23, TSC22D3, AURKB, DDX59, MVB12A, PLCG1, NECAP2, FAM209B, HPCAL4, DBH, KIF3A, NDUFA13, NSFL1C, OTUB2, CRB2, KCND1, TMEM175, IL6R, RNF41, PLPP2, CCT4, ZNF551, COL1A1, IGFBP4, SERPINB2, LIG3, AGAP3, DDX19B, TMEM204, SMDT1, HFM1, DEF8, TMC6, SHC1, TOP2A, SIAH1, BYSL, ALDH5A1, STRN4, FN3KRP, CD8B, NKRF, SPAG5, SLC40A1, ZNF563, RAB5B, KLC4, DFFB, IGSF9B, MAST3, PEX16, DLG4, GLS2, LRRC41, RAB11FIP3, PINK1, SLC1A5, CYP2F1, PTP4A3, CNOT10, BTBD2, MCRIP2, RUVBL2, DCHS1, ACTR6, CCDC124, BRD1, METTL23, TUFT1, PLCG2, TSR1, CD200, SLC24A1, IDS, VAMP5, GNA15, PSMB3, BOK, PHF12, ZNF785, ODC1, CS, DBNL, DTX2, LEO1, WBP2, PIP5K1A, SPATA24, NSUN5, AVPI1, ELP5, MROH1, RTF2, THRA, EMG1, ICOSLG, DUSP1, RANBP3, RAB11B, INPP5B, AP3D1, CBX7, BAIAP2L1, CCDC167, KCNK5, UVSSA, PTAFR, TRAP1, CTU1, TNRC18, NBPF14, CMPK1, ZBTB10, TRIB3, ADAMTS10, MORC2, HEXD, MYLIP, WDR83, SLC49A3, FCAR, NARS1, ZNF92, AAAS, SGF29, STARD3, FCF1, ZCCHC14, LSM10, TMEM161A, SIGLEC5, RIPOR1, GSR, COMMD7, EPHB6, MED16, ZNF671, CACNA1I, RSL1D1, ATG2A, FLYWCH2, PYGB, MRPL37, ZC3H3, GGA1, KATNA1, RAB33A, ZNF529, URGCP, PAFAH1B3, PTDSS2, ELAPOR1, CRAMP1, RNASET2, MAL, HMGCL, ZNF256, CD69, P3H1, TP53BP1, IQCN, RACK1, EEIG1, FARSA, CES4A, MLF2, KCNJ14, CAMKK1, SUGP1, PLK2, CSNK1D, NDRG1, DPCD, ENGASE, ZNF384, PELP1, MAGOH, IMP4, NOSIP, RPP14, KLHL25, ATAD3B, ING5, NEMP2, BDH1, SCARB2, GRAP, RAPSN, CORO7, ECI1, ODF2, ABCG1, RNF125, SEMA6B, STIMATE-MUSTN1, NECAP1, HPCAL1, HSH2D, ZNF699, SNRPA1, GYS1, INSL3, H3C12, RAB40C, PLEKHG2, PTPN23, KLHL6, RCAN3, TINCR, DGKA, TYW5, NFATC1, SIRPG, CCNB1, SSR2, TMEM45B, BECN1, MSL3, ZFP14, TFR2, TOLLIP, EHD1, PGGHG, KLHDC1, SC5D, ZSWIM7, INPP5K, PRIM1, SGK1, SERINC5, OGFOD3, GSTT1, NFAM1, PEX6, LINGO3, GMFG, SPSB1, FCGBP, NOC2L, PIK3IP1, SFXN2, AQP3, MYPOP, CHMP6, ASIP, MTSS2, ARPC4-TTLL3, ZNF570, PDXK, BCL7A, MAP3K10, BNIP3, MTCH1, LSR, COMMD6, SRR, MMP17, SERF2, EXD3, SIK1, ZNF506, UNC119B, MAD2L2, SLC25A10, RRP12, ZNF787, PPP2R3B, IL10, SERPINF1, PDE4A, DTWD2, RINL, PRMT7, VPS11, SMARCB1, ZNF575, CCDC22, SLC27A4, ZNF682, GTF3C6, ZNF587B, MMP25, MEOX1, SEC14L2, TRABD, PPP1R12C, MUC20, ADCK2, KIFC1, SRCAP, AARS1, PNPLA8, POMGNT1, TIMCC, CCDC9, SLC39A3, MRPL45, NUDT13, NARF, IL4R, HID1, DDIT3, CCDC200, GIPC1, ZNF70, SNAPC5, ILF3, RAB35, PRR12, RAB3A, SRSF7, ZNF282, WDR6, ABCC10, FOXRED1, GRWD1, NAALADL1, PITPNA, EXOC7, GAMT, KLHL11, PMEL, RCN3, TIMM50, ABCC3, PHF13, USP20, UBAP1L, FXYD5, SLC45A4, COQ4, SNX21, PRR14L, R3HDM4, SAMD4B, TOR1B, CDCA8, PCYOX1, DHX33, TRMT10C, MOB3A, MAP3K12, PAQR7, SELENON, SLC7A7, SPAG7, LDLRAP1, DDRGK1, KIAA0930, CRAT, TACO1, EEF1B2, PPP1R15B, SLIRP, GMEB1, EIF3L, RBM44, FBL, LIMA1, FCSK, CNPY2, F11R, FZD6, TCF7, ZNF260, SARAF, NUDC, PYY, TICAM1, KRT1, WDR74, SLCO5A1, HSF1, SLC25A16, SAMHD1, PRKAR1B, HSCB, ATP13A1, NUBP1, DTD2, MIER3, ABCB8, POLR2H, ERCC2, SORBS3, SEMA4C, SOCS1, CIAO3, SMARCC2, ITGA3, SPG7, ANAPC11, SLC25A20, ANXA9, BTBD19, TMEM223, NASP, IFI27, SIN3B, PLEKHB1, ARHGEF1, FOSL1, TOP1MT, FRMD8, ATG13, ECSIT, UBE2L6, DGKZ, TCF25, HSPA1A, LMNB2, XRCC1, ZCWPW1, DDX51, ZNF844, CHKA, ZKSCAN5, FAHD2B, EMC1, TRAPPC6A, PHF5A, GDPGP1, INTS1, FAM234A, QTRT1, VPS72, SEC24A, ANKRD30BL, WDR47, CSRNP2, SPATA2L, SRSF5, PISD, AREG, ZNF219, PMEPA1, TBC1D25, NR2F6, POMZP3, QSOX2, BUD31, EPHX1, NMRAL1, ZNF444, CHMP1B, POLR3K, TMEM9, CA11, ARRDC5, METTL2B, NOP2, MFGE8, ZNF182, UBIAD1, TIPE1, NPIPA7, ZNF586, SEMA4A, CRK, MIGA2, SLC25A19, ZBTB4, GPR35, NLRP12, TNFRSF9, ZER1, MAVS, MED18, CINP, GAS6, DNAJA3, PHLDB3, AHCY, RGS16, LYPD3, ARL5B, CD6, POLD1, TNNT3, AQP11, DBR1, MYO15B, PTCD1, PGS1, BAHD1, STX10, ATG4D, VIPR1, NUCLEOLIN, CTDNEP1, EPOR, RHEB, ATAD5, RELT, KLF5, PDCL3, SEMA4B, ACP6, KEAP1, CTCF, TMEM91, SGTB, FCGRT, SLC16A1, GNL3L, PID1, ADAP2, CCR7, PRMT9, POLR1C, TMEM216, SVIP, CCDC120, PLA2G15, BRI3, NDUFA7, TMEM143, ASF1B, PIEZO1, CASP6, KCTD21, TMEM201, COX5A, KAT8, ZFP41, NBPF10, TUBGCP6, PIGX, PGAP6, CRYBG2, UBXN6, ZNF34, TCN2, PRPF31, CSF2RA, SNX17, CGAS, TONSL, TGIF1, PHC1, NFKBID, RAPGEFL1, ANKS3, TUBD1, AP3M2, HSPA2, CEP68, ZNF346, ZNF786, GPR132, ZNF431, NDST1, IFNGR2, TPCN2, MOV10, SNX6, LMBR1L, SPDYE3, DCST2, TIMM10B, ZNF689, BAIAP2, PFKFB3, ESPL1, PYM1, GREM2, ZNF668, PNKP, YJU2, SLC16A10, RAVER1, PNPLA7, ZFP3, CC2D1A, FBF1, RGPD1, BTBD18, ZNF26, NEMP1, SMIM7, FANCA, CD5, RFX1, FBXW9, HCRTR1, CD28, ZNF382, CSF1R, MTG1, MDC1, OCM, SLC19A1, PSPN, PLD6, PTK6, SLC12A4, PRMT5, SLC35A2, ATP5IF1, ORAI2, FTH1, PLA2G6, PPP2R5D, MAP3K14, YBEY, RFX2, ANKLE1, SLX4, PODXL, PSMD3, ECE1, ZNF839, KIFBP, E4F1, ZNF17, DNAJC17, DAPK1, XTBD1, LONP1, SPPL2B, UBASH3B, SF1, CD302, TFE3, ADSL, BTK, PSMB5, RGPD2, HSBP1L1, HAGH, MEGF6, FCHO1, PFKL, MBOAT7, SIX3, MRPL38, DDX54, ASL, TAMALIN, ABHD8, YWHAG, EPHX2, PMS2, TARS2, RBM47, NABP2, ZNF79, SUN1, PDPR, CNTROB, DENND5A, MYO1C, CRTC1, KDM8, TM9SF1, SUSD4, TYW2, ARMC7, SIRT1, NUCB1, PCSK4, DCDC2B, TACC3, ATP13A2, MSL3B, OPA3, SH3GLB2, RNF126, SLFNL1, SNRPD2, PBX4, DOT1L, XKRX, GCHFR, TNK2, SPIB, LZTS3, RRP7A, THG1L, REC8, ACER1, GTF2B, KIF1C, TSTD2, LUC7L, TNFRSF10A, TPPP, MRPL20, TIMP2, DNAJB1, ACAP1, LAMTOR4, RFC2, RGPD6, CSAD, MLF1, MAN2C1, DLD, DUSP28, ENTREP3, XRCC6, GPN2, GRIN3B, DPYSL4, ULK1, ACTN1, GNL2, IMP3, BRF2, SSR1, OTUD5, FAM168B, ARRDC2, SUPT6H, NOLC1, GPRASP1, MYBL2, MUC6, TSC2, ZNF331, ANKLE2, ESRRA, GTF2IRD2B, CUEDC2, TCP11L2, SDE2, MKRN2, PPP1R8, NOP14, RCC1L, SCIMP, STX1A, SNAP29, LGMN, NBPF15, TSPYL4, GTPBP6, PES1, KCTD2, NFKBIL1, RWDD4, MAP1LC3A, FBXL19, EXOSC2, MPND, MTFR1, DNAH1, MRM3, HAUS3, BRD9, NDUFS5, DNMT1, ADGRL1, EEF1G, CYP2S1, CAPG, KCNH4, MRPS21, PKN3, CAMLG, DPP3, COX4I1, TRUB2, CIAPIN1, RBM43, A1BG, IL12RB1, ARL10, CEP19, SUMO1, ACO2, RBM48, RMND5B, ACVR1B, UPK2, LTB, IL3RA, ZNF496, RTN2, ATAD3A, CCDC174, KLHL26, TRIM73, MFN2, ALG12, NPLOC4, SMTNL1, CBX5, SURF4, TTC31, MFNG, YJEFN3, WDR4, UBQLN4, QRICH2, THAP4, GOT1, SLC35E2B, LMNA, FAM220A, EML2, MAP6D1, CCDC183, HAUS2, ERCC1, GATD1, PHRF1, CENPM, SLC12A9, GRAMD1A, SMARCD1, CCR4, MZT2A, SH2D3A, TMEM248, TANGO2, ZNF154, MOB2, ZFPM1, ARHGAP4, TMEM94, RHBDD3, KCNH3, PGPEP1, SNX15, ALPK1, AMDHD2, CLEC4F, AKAP8, CDK7, NPAT, GLI1, ABCA3, SOCS4, TFB2M, DNM2, SAFB2, STRADA, GPR160, LEMD2, TSPAN9, ZIK1, GRK6, HRH2, ARHGAP45, COG4, FASN, SH3TC1, PRKCSH, CA6, NIPA2, FLT4, H1-3, SCAMP2, NIPSNAP1, ING4, MAN2B2, SLCO4A1, ARL16, DMTN, MAPRE1, PXMP4, POR, PLEKHM2, GPR183, NAPA, PDP2, MYH7B, ABR, DNASE1L1, PCLAF, SNPH, PREPL, RGS10, TMX2, CLPTM1, ZSCAN18, H4C3, PSKH1, EPHB4, ZNF687, AKR1A1, WHAMM, SLC66A2, UAP1, LGALS2, NINJ1, SLC35E4, ZFYVE1, ATP6V0A1, TXN2, DPH1, AP2A2, POLR3H, RMND1, CNIH1, SLC12A7, KDELR3, JUN, NPIPB15, ACP2, VPS4A, BBC3, USP35, MLLT1, ZNF341, FBXO6, SAE1, MRTO4, RABEP2, SIVA1, NFU1, SMN2, PEX11G, SARDH, ZBTB32, YWHAZ, DDX24, THOP1, SZRD1, SNX9, HSPH1, DTYMK, NISCH, ATAT1, PADI4, RANGAP1, GPA33, KPNA2, ST3GAL2, GID4, SNRPA, SH3GL1, ZNF747, GCDH, FPGS, TMEM63A, PPP6R1, SLC7A6, HIC2, DEDD2, CWC25, KLC1, TEX30, SPOCK2, ZSCAN2, CDK12, MAN2B1, TMEM191C, FANCE, SPATA21, NOL12, TRIM65, FXYD7, MED12, ZSCAN21, CYCS, ATP5MK, WDR46, SDC2, ISY1-RAB43, SGSM2, PHYH, SSU72, MAN1B1, PLPPR3, GTPBP3, DHPS, CLN8, SLX1A, PLEC, POLRMT, GINM1, TMEM219, QPCTL, FUZ, ENTPD6, PIP4K2B, IPO7, MTA1, ABITRAM, PTGER4, NIPA1, PIK3R2, UBC, ARHGAP9, KBTBD4, TMEM39B, CDC37, SCNN1D, D2HGDH, ZNF174, ZNF512B, NPIPB11, GTF2H3, CLCN7, TMC8, EXO5, PWWP2B, ZNF136, COQ8B, CEP55, ELOC, SLC2A3, STK11, DCLRE1B, FLYWCH1, NPM1, ITPKB, CRLF2, BIK, TAB1, RAB4B, CDC42SE1, MED29, ZNF789, ZNF432, POMT1, RCC1, ZNF778, CRY2, TMEM63B, SELENOW, SEH1L, PIDD1, SNED1, EBI3, NCR1, EYA4, UFC1, GTF3C2, CERCAM, PHKG1, TNK1, ALS2CL, PGM3, ITIH4, SESN3, OBSCN, EPHA1, HEMK1, MICALL1, OAT, WDR62, ACADS, KNOP1, MRPL32, TXK, EEF2K, COX14, PDE3A, RNF157, CHD3, GLE1, PRR3, TRMT2B, GPATCH3, GET1, MORN3, SPDYE6, DAZAP1, NDOR1, L3MBTL2, MLXIP, TK1, CLPP, IQCE, NETO2, CSGALNACT2, PEX26, HSDL1, MBD3, NR4A2, LETM2, LPAR5, PHF10, RASA3, GRIPAP1, SIRAL2, SLC16A6, TPCN1, TFAP2E, SIDT2, CORO2A, CLSTN1, SH2B2, LMTK3, COA7, PIGA, NIBAN3, AMZ1, NFIC, GABARAPL1, AKAP8L, PRAM1, TOX2, GMIP, LRRN2, SERF1A, MCM3AP, YJU2B, CNOT12, OXNAD1, CHMP4B, ZNF526, TMEM25, ANO9, NDUFB3, PDE12, HDGFL2, H2AC11, EDC4, INTS11, NUP160, LSM2, PRKACA, KXD1, CKAP4, F5, BLK, CD22, TRIM39, P2RX7, CRELD1, HMCES, TOR3A, PRDX1, GCSH, MRPS18B, SHPK, UQCR11, ZNF623, NPTXR, ASIC1, SLC3A2, DPM1, ANKRD18A, LIG1, MAP3K11, CAMTA2, YIF1B, SGTA, HIGD1B, RNF138, PITPNM2, CENPT, WDR91, COL5A3, IFI35, GCN1, ARHGEF18, TMEM179B, LSM4, DDX39A, RINT1, NME4, ALDH2, FAM177A1, TUBGCP2, DDHD2, TRIM74, KBTBD11, TTC21A, PMF1, NR4A3, PIGS, CDK10, RNPS1, SLC5A6, PFKFB4, TOP3B, HABP4, ZNF681, ARID5A, PCK2, FXR2, TMEM120B, PRC1, EVI5L, GLA, LAMP3, MED25, TFRC, SCML1, SMN1, RGMB, NIBAN2, SFI1, CDA, WRAP53, HM13, ZNF460, EZH1, GGT7, CD27, PLXNA1, PYGM, UNC45B, UBALD2, TMEM70, CHMP7, NUP188, FUS, SNX12, ZNF367, MEI1, HARS1, MINDY1, ZNF549, INF2, SLC38A10, FAM3A, ZNF487, CHID1, USP53, POLDIP3, TOMM20, SLC8B1, URM1, SLC66A1, LYSMD2, HSPA6, TOP3A, PASK, DOP1B, PKD1, MAPK8IP3, NUFIP2, BSDC1, FLT3LG, ZNF554, SNF8, CBR3, DHX37, GBA1, NTMT1, TAPT1, SNTA1, PQBP1, EEF1D, DDX19A, DDX11, AP1AR, RPGR, POLR2A, SPHK2, BRF1, STAT5A, SBNO2, FLAD1, SKI, LZIC, RORC, PABPC1L, PPP2R1B, SMYD4, ZNF708, GTSE1, SULT2B1, DMAC2, FKRP, KCTD5, ANKRD54, SLC22A17, FBXO31, SUPT5H, AKIRIN1, ISG20L2, MRPL54, HNRNPA2B1, TECR, NSUN4, CDCA7L, MRI1, FAM216A, GRPEL1, MINK1, RAB3D, CTH, PPP2R5B, GANAB, AKT2, SP1, NLRP2, FBLN7, PRRC2B, ARPC1A, SERTAD1, DHTKD1, STAG3, MRM1, RPAP1, USP19, VDR, ZNF135, CCT2, TRNAU1AP, INCA1, BPGM, FUCA1, IRS2, N4BP2, MC1R, TCEA3, SLC68A1, ZNF574, ZNF410, MED24, TMEM79, RUFY1, EEF1A1, TSPYL2, PITHD1, RABEPK, PRPS1, RABL6, DPH7, TUBA4A, GET3, HOOK2, GNG4, AGFG1, IL4I1, CRIP2, MMGT1, FOS, NCF2, CARM1, DEGS1, SPAG4, USP36, TTC9, SLC35E1, SELENOM, PIP5KL1, KCNQ1, SGSH, ATP6V1E1, TUBG2, TNFRSF25, WDR86, RBM38, MTO1, PER2, SERF1B, ZBTB45, GRAMD4, GP6, BORCS8-MEF2B, RASGRP4, SPEG, POFUT1, ZNF841, SLC25A44, ATG9B, KIF21B, PER1, ABCA7, UNK, TMF1, RHBDD2, RANBP10, NELFB, MAFF, CCDC142, TXNDC11, ENOPH1, NR4A1, CYP2R1, DAGLB, SNAPC1, ANGPTL6, MRPL30, ORC1, PLCXD1, ZMYM1, NPIPA5, RSRC2, VARS1, KDSR, ULBP2, RARA, PMM1, TELO2, VPS9D1, AGPAT5, REXO1, MAP1A, YPEL5, UBE2L3, ZDHHC11, LTBP3, XPC, DUSP3, IRF1, SLC38A7, ERBB2, DNPH1, RBMX, CANX, CFAP36, WDR45B, DDX47, MED1, UNKL, CLEC17A, UTP15, GSTM2, GALT, CLEC18A, TOMM7, CXCL13, PAX5, ZNF101, G6PD, RNF207
Column: media-5.xlsx-Cluster1_DEGs_DETEs-GeneID
Caption: expression analysis of the cluster’s samples versus the samples of the remaining three clusters (**Table S5**)

Genes (924): FDX1, FBXL14, RBM26, DUSP7, ZNF212, CHKB, COX17, BTN3A1, PRKRA, FAM110A, TRIM13, OTUD3, BBS4, CREB3L4, MBOAT1, CD7, PRDM2, PDZD8, GPR174, SKP2, MIER1, CEP78, NPFF, RBBP5, B4GALT5, PXYLP1, NOMO2, BRD8, SOX4, RAB5A, RBBP6, IFT38, NTPCR, ADNP, BRD3OS, TMEM81, RIT1, POLDIP2, RAP2C, NPEPL1, LOC102723407, UPK3BL1, EI24, GIT1, SETD1A, FCRL3, SPATA1, CTTN, SLFN13, APPBP2, ZFC3H1, LOC102724971, PARP9, RMND5A, ZNF284, LENG9, LIX1L, EFCAB10, SNW1, ZNF532, POGZ, FBXO3, PATL1, EPM2AIP1, ADAM10, PRPF39, EMB, STAT2, TMEM126B, NCSTN, LIF, GPALPP1, MRPS33, HAVCR1, EBP, AAGAB, CREB1, CDC26, THUMPD1, MDM4, BCL9, NDUFA5, IL24, FAM20B, GSAP, ANKIB1, PRKD3, ARPC4, E2F2, SULT1A3, GSDMB, NUB1, NOMO1, MSMP, SIGMAR1, CDC42, ZBTB41, METTL4, CCNDBP1, PPP1R3F, STX16, MAF, IFT27, LEAP2, BLOC1S3, ANKRD36B, FEM1C, IRF4, MFN1, CASP10, ASPHD2, POGLUT1, RNMT, ING3, PRDM8, TSLIG3A, RICTOR, EIF1AX, BIRC5, CITED4, IL15RA, MAGED1, BLMH, DCUN1D1, CCDC112, DEDD, PON2, LSM6, CHSY1, TRIM35, CHORDC1, ANP32E, HNRNPH1, DKC1, ADAMTSL5, ZC3H6, POLR3E, NHLRC3, ARL5A, GTSF1L, ALDH1B1, ANKRD40, COX18, ZKSCAN3, ERCC4, GCLM, CPD, COPG1, CSNK2A2, H3-3A, GNG10, RBM7, FHIP1B, PPP1R3E, CENPV, WTAP, RNF149, HINT3, TENT2, MRPL10, NKX3-1, DCUN1D4, GLTP, FOXD2, ADORA2B, SYNJ2BP-COX16, JAK3, SLC71A2, PAN3, ZNF449, TSSK6, ZNF211, PABPC3, SNRNP27, DNAJC3, NTNG2, NRIP3, ERO1A, MYEF2, IL12RB2, PRELID3B, UBE2B, SOX12, HAL, TOMM70, PGAM2, FAM76A, SAT1, ZNF354C, SPECC1L, FCRL1, DNAJA2, EIF2S3, MAP3K1, DOCK5, FYCO1, TAS2R5, MKNK2, SLAMF8, TRAPPC4, CBR1, DR1, ZSCAN12, HFM1, ENTR1, HADHB, MSANTD2, LETM1, BTLA, ARID4A, AGBL5, CCDC93, LRRC37A, TNFRSF13C, OSGEPL1, CD38, MIDEAS, UCN, RNF144B, EPPK1, GUCA1B, CLEC11A, TASOR2, RWDD3, SNRPB2, KRTCAP2, ABO, CAPRIN2, CYB561, PAXBP1, STRIP1, CALML4, RNF145, AGL, VPS35, PSMD5, ZBTB18, PSMG3, RBM41, PRPS2, PKD2, NHLRC2, SAP25, EPSTI1, HNRNPD, KCNAB3, CAMK1, SLC14A1, ARRDC3, UTP14C, TBP, RAP2A, PIGT, ZNF510, SSB, G6PC3, CLEC2D, CORT, GIPR, PRRT1, IRF2BPL, GUCD1, RBX1, SSR3, RSKR, RMDN1, CCSAP, PTBP2, CTNNB1, PPOX, TIA1, LRRC37B, XYLT2, ZNF165, COX15, ZBTB44, PSMD11, PCBD2, H2BC5, FBXO46, LLPH, CCDC154, FLCN, REPIN1, DACT1, VPS4B, AMIGO3, CD151, CPSF7, OSBPL2, PIM2, TENT4A, HNRNPLL, BCL10, TMEM80, MED19, PELI1, PIK3C2B, ZSCAN29, HEXIM1, CBX3, NOMO3, PDCD4, TIMM8B, EMC2, ERMAP, CEP120, IFI6, ZNF18, ATP1B1, DNAJC21, RAB33B, EBAG9, FAM24B, AGO4, TXLNA, SON, EGR3, RRAGC, NPC1, ZNF626, SETMAR, GNAS, CCNJ, CCDC82, OXT, HNRNPA3, HPGD, LANCL2, RBM19, SEL1L, NEU3, FANCL, ARF6, GAB3, ARSA, SMC2, ADGRG3, TOB1, WRN, ABHD16B, EIF2S2, SAP30L, ZNF580, POLR1H, PBX2, PEX11B, B4GALT1, MTPAP, BUB1, SEC22B, SLC7A6OS, KCTD9, RBMS1, PPP3CA, THAP5, CHPT1, XCL1, CATSPER2, GAR1, PBXIP1, FMN1, PLK4, MORF4L2, IDH1, NONO, CYP2D6, PGRMC2, SCNM1, GBP3, PANK3, RAP2B, EXOSC9, RBFA, SNX14, NRGN, LYRM9, PSIP1, WBP4, SLC25A53, DCLRE1C, HAUS8, PAQR8, DHFR2, PSMC6, MUC8, TMED5, MED30, RFLNB, PROX2, ATP13A3, TSPYL1, TBK1, SLC49A4, TPM3, RNF122, SDF2, GDF11, APOBEC3C, MXD1, MAPK1IP1L, ZNF706, SULF2, CNOT9, TMEM97, ORAI3, PTP4A2, MYBL1, CRNKL1, ARHGAP1, TTC9B, ZNF518A, TMEM183A, RIOK3, TNFSF13B, DTX3L, MIX23, GJB6, PLGLB1, RNPEP, PTGR3, DLG1, GNG8, UFD1, ANKRD10, SARM1, ZNF518B, RPP21, LRFN1, WDR43, CPSF4, ATG14, H2BC12, ZNF397, RUNX3, EOMES, CAP1, UTS2, MYOM2, AGAP6, ELMOD3, DDX55, CAPN3, TMEM209, RP9, AASDH, SAR1A, BCL11A, SERPINB6, ATXN7, KIF18B, DOLPP1, MANEA, TTC22, GCNT4, TMEM33, TRA2A, ZNF251, AEBP1, SOCS1, FICD, TRIB2, ADPRM, ZFX, NAA20, SLC60A1, DCTN6, TCEAL1, ZC3H11B, BROX, NANOS1, ARF4, CCNA2, CD248, ATG12, MKNK1, PPP1R16A, LCAT, PSME3IP1, DNAJC13, ZFP62, ZDHHC18, MOB1A, BTBD8, RAB11FIP2, ACVR2A, ZNF80, TIMM23, HEATR6, STAP1, MPZL3, UBP1, FNIP1, DMTF1, RAP1GDS1, KDM1A, PRXL2C, STAMBP, BACE1, DNAJC4, TAS2R31, CCNE2, CDRT15, DERL2, IAH1, PIP4K2C, CTBP1, KMT5A, TCL1A, GNB3, TSC1, ZNF337, YBX1, RBM45, HMGCR, PAX8, RWDD2B, MTRR, OPA1, LIN7C, CARHSP1, MTX3, PRKAB1, ADAT2, UGCG, DOCK11, DDI2, ZNF662, PDHA1, PRRG3, EIF4B, TGFBR1, GP1BA, HNRNPU, QKI, RAB9A, FAM111A, FRG1, TFAP4, USF3, TBXAS1, GIGYF1, APPL1, NOC3L, SP110, RDH10, MTA2, MRPL9, ERP27, APOBEC3F, KISS1R, TIAL1, LY6G5C, FKBP3, AGER, USP25, SRSF2, CKLF-CMTM1, MTFR1L, LRRC8A, MPHOSPH10, TMT1A, LEPROT, RBMX2, MYBBP1A, MED23, MYB, RO60, ZNF514, AMFR, GAL3ST4, ZNF213, NADK2, RRP15, ALG11, IK, CNEP1R1, ZNF738, CNPY4, SEPSECS, SRSF3, RAB12, CAMK2N1, CASP2, HARS2, NIT1, DDB2, SLC39A9, RAD21, DONSON, EIF5A2, SP4, STRAP, WRNIP1, GIMAP8, METTL25B, CNOT11, UBA6, HDHD2, NUP50, ZNF10, FBXO44, MRPL19, PAXIP1, ZDHHC13, NKTR, COXFA4, PPM1A, CMC1, KHDRBS1, EXOSC6, TLK1, IRF2BP2, TOMM22, ZNF548, AP1G2, MRFAP1, SMPD1, CMC2, TLE3, KDM6B, AHSA1, CDV3, RNF146, FMNL3, FGD2, KRTCAP3, CBX6, MPC1, WDR36, ZNF250, SUMF2, PSMB4, EIF5AL1, HAUS4, ATP2B4, ATXN7L3B, TRAPPC13, KCTD6, PIAS2, GATA3, FAM204A, MARCKSL1, PLAG1, ARGLU1, PAIP1, VPS26A, NPTN, NIPAL3, RTCA, SOCS3, HNRNPL, SLC48A1, ARHGEF40, OPN1SW, PRDM1, UBR2, PGAM5, MTURN, AGO2, TEX264, CD59, SLC16A5, ALYREF, TENT5C, GPR15, FBXW4, RNF169, VCPIP1, SERPINB9, RNF103, CYP3A5, CD2AP, PTRH2, CCNI, METAP1, BARD1, TANK, TRAPPC2, SLC51A, STT3A, SLC35B1, ZC3H14, YWHAH, BRIX1, COX6A1, MRPL52, GNPNAT1, ETAA1, DENND10, PIAS3, COA4, NLRP6, CCNC, HERPUD2, ZBED5, WSB1, NAPG, CRYGS, IFITM5, POLR1G, SAXO2, COLGALT1, MAPT, H3C4, SLC18A2, MT1X, SPCS3, CLEC4A, TYSND1, KCNC4, PROCA1, DHRS3, ZNF267, MMD, DENND2D, ANKS6, ZNF783, RCOR3, CYP51A1, IFI44L, TMED4, DCAKD, SUPV3L1, CTSK, SLC26A3, GPANK1, SLC25A45, RDH5, ETV3, E2F5, MAK16, SNRNP40, TMEM200B, CC2D1B, CDK2, GNL3, WDR26, CCT6A, SRP19, POLG2, SRGAP2, PCMTD2, UBE2Z, WDR55, UBXN2B, FBXL4, BTN3A2, PRR22, PPWD1, WDR11, DECR1, GPR180, TMEM154, MTFMT, HNRNPA0, SHISA2, CCDC163, COPB1, SRRD, NDUFB4, SLC22A5, TTC39B, TMPRSS3, ATF3, PLPP5, NABP1, TUBGCP4, IL2RA, MRPL39, PLCB3, SYCE1L, SLC35F6, CD47, ABCD4, ZFP57, PAM16, TRMT10B, PPP1CB, S100B, KRR1, STX7, SAMD10, SULT1A1, ZBTB14, MALT1, CALM1, TRIM59, GPT, ZBTB43, NUDT19, STXBP3, RHOF, ID3, SLC12A2, ZNF226, PAFAH1B2, IBA57, ZC3H4, CEBPZOS, PPP4R1, AP1S2, CCND2, SRSF6, EOGT, CYLD, OGT, RAMAC, METTL17, CLK1, PAK1IP1, TTC24, NIN, APOL2, CASD1, EDEM1, GAN, USP51, PAGR1, WSB2, SCLY, CENPF, LONRF1, THAP1, TMEM128, NOG, SOS1, NOP58, NAA38, SAMD1, NDC80, LSM12, CPNE1, PIGF, MCOLN3, APOBEC3D, KPNB1, SAXO4, PDE6B, EFNA4, ZEB2, MRPL34, PARP14, ADAM19, HAUS5, MZB1, PRPF38B, NOL7, KBTBD2, SLC25A37, DENND11, PNISR, TGDS, ZSWIM1, CHP1, RIGI, INAFM1, PLEKHA3, IFIT1, ATPSCKMT, HERPUD1, CPEB4, EIF2S1, MED31, PRP4K, SACM1L, CPSF6, DUSP18, CRYZ, CASP4, SEC62, AEN, CACUL1, FAR1, EIF4EBP2, ARPC2, BAX, FBXO4, SPATA25, SRPRB, SS18, GPS2, DHFR, FAHD2A, CDK3, RAB22A, TRIM32, SOCS2, NEIL2, SET, IRF2BP1, SMAD3, ZDHHC2, ZNF497, USP22, PURA, CAPZA1, KLF3, MLYCD, EIF1AD, MCM7, TP53INP1, CNP, PFKFB2, RETREG2, CPOX, GP5, WDR53, SGCB, SGPL1, ZCCHC2, TOR1AIP2, DRAM2, CDS2, RASSF2, TNPO2, NUTF2, GOLGA7B, DHX36, RRM2B, SLK, VPREB3, STOM, TM2D1
Column: media-5.xlsx-Cluster2_DEGs_DETEs-GeneID
Caption: expression analysis of the cluster’s samples versus the samples of the remaining three clusters (**Table S5**)

Paper: PMC10760019 (part 1 of 2)
